Paper: PMC11036606
Gene lists read by software from the paper's tables and supplementary files (Rummagene). Names were converted to human gene symbols, whatever the organism studied; row order is not kept.

Column: 13062_2024_473_MOESM1_ESM.docx-0-Genes
Genes (6): COL1A1, FTL, GAPDH, RUNX2, SLC40A1, SPP1
